Paper: PMC9257136
Gene lists read by software from the paper's tables and supplementary files (Rummagene). Names were converted to human gene symbols, whatever the organism studied; row order is not kept.

Column: Table4.DOCX-0-Target
Caption: Click here for additional data file
Genes (752): ABCB6, ABCE1, ABHD4, ACBD5, ACER2, ACSL4, ACTR2, ACVR1C, ACVR2A, ADAM12, ADAM19, ADAMTS5, ADAMTS8, ADAMTS9, ADGRL2, ADRB2, AFF4, AGO1, AHCTF1, AHCYL2, AK4, AKT3, AMER1, ANGEL1, ANKIB1, ANKRD13B, ANKRD13C, ANKRD28, ANKS1A, ANKS1B, ANO3, AP1G1, AP1S1, AP2A1, AP4E1, APLN, ARF5, ARFGAP2, ARHGAP28, ARHGDIA, ARHGEF15, ARID3B, ARK2N, ARL2, ARMCX2, ARPP19, ARRDC3, ARVCF, ASH1L, ASPN, ATAD2B, ATF2, ATG14, ATG9A, ATP11C, ATP13A3, ATP1A2, ATP2B1, ATPAF1, ATXN2, ATXN7L3, AVL9, AXIN2, B4GALT1, BACE1, BACH1, BAG5, BAK1, BCL11A, BCL2, BCL2L2, BEGAIN, BFAR, BHLHE40, BHLHE41, BMF, BORCS6, BRWD1, BRWD3, BTG2, BTLA, BTRC, BZW1, C1QTNF6, C1orf21, CAMSAP1, CAPZA2, CASP3, CASZ1, CAV2, CC2D1B, CCDC117, CCDC28A, CCDC6, CCND1, CCND2, CCNE1, CCNJ, CCNJL, CCNT2, CCNYL1, CCR7, CCSER2, CD164, CD200, CD200R1, CD2AP, CDC25A, CDC37L1, CDC42, CDC42BPA, CDCA4, CDIN1, CDK13, CDK17, CDK2AP1, CDK5R1, CDK8, CDV3, CEP350, CHAC1, CHEK1, CHORDC1, CLASP2, CLCN5, CLDN1, CLDN12, CLK2, CLP1, CMPK1, CNOT6L, COBLL1, COIL, COL11A1, COL15A1, COL19A1, COL1A1, COL1A2, COL2A1, COL3A1, COL4A1, COL4A2, COL4A3, COL4A4, COL4A5, COL5A1, COL5A2, COL5A3, COL6A3, COL7A1, COMMD2, COPS2, CPA4, CPD, CPEB1, CPEB2, CPEB3, CPEB4, CPSF2, CREBRF, CREBZF, CRIM1, CRISPLD1, CSDE1, CSRNP2, CTDSPL2, CTNNBIP1, CUL2, DACH1, DCAF7, DCLK1, DCUN1D4, DDX3X, DENND6A, DGKD, DGKH, DIO2, DIP2C, DLC1, DLG5, DLL1, DMD, DMTF1, DNAJA2, DNMT3A, DNMT3B, DOCK4, DOLPP1, DORIP1, DSEL, DYNC1I1, DYNC1LI2, DYRK1A, DYRK1B, DYRK2, E2F3, E2F5, E2F6, E2F7, EDEM3, EDN1, EEA1, EEF2K, EIF3A, EIF4B, EIF4G2, EIF5, ELF2, ELN, ELOVL4, EML5, ENTPD7, EPHA7, EPS15, ERO1B, ESRRA, ETF1, EYA1, EZH2, FAM13B, FAM241A, FAM81A, FAM91A1, FBXO21, FBXO33, FBXW7, FEM1B, FERMT2, FGD6, FGF2, FGF7, FGFR1, FHIP1A, FIGN, FNDC3A, FNDC3B, FNIP1, FOXJ2, FRAS1, FRAT2, FRMD4B, FRYL, FSD1, FSTL1, GALNT1, GAN, GAREM1, GARRE1, GATM, GCNT4, GDF6, GLIS2, GMFB, GNAI3, GNG5, GNPNAT1, GOLGA1, GPCPD1, GPR37, GPR63, GPX7, GSTA4, GXYLT2, HABP4, HAND1, HAPSTR1, HAS2, HAS3, HBEGF, HBP1, HDAC4, HDGF, HECTD4, HELZ, HIC2, HIF3A, HIGD1A, HMGA1, HMGA2, HMGCS1, HMGN3, HOOK1, HOXA1, HOXA5, HOXC11, HOXD1, HS3ST3B1, HSPA4L, IFI30, IGDCC3, IGF1, IGF2BP1, IGF2BP2, IHH, IL1RAP, INHBB, INSIG1, INSR, INTS2, INTS6L, INTU, IREB2, ISL1, ISOC1, ITGA2, ITGB1, ITGB3, JARID2, KATNBL1, KBTBD2, KCNC4, KCNJ2, KCNN4, KCTD21, KCTD5, KDM5B, KDM6B, KDR, KDSR, KIF1B, KIF26A, KIF5A, KIF5C, KIRREL1, KLF4, KLHDC3, KLHL42, KMT2C, KMT5B, KMT5C, LARP1, LARP4, LARP4B, LATS2, LEF1, LGR4, LIMD2, LIN28B, LITAF, LMAN2L, LNX2, LPL, LRIG2, LRIG3, LRP1B, LRP2, LRP6, LRRFIP2, LRRK1, LSM11, LSM12, LTBP1, LTN1, LYSMD1, MAB21L1, MAFB, MAMSTR, MAP2K1, MAP3K1, MAP4K3, MAP7, MAPK6, MASP1, MAZ, MBTD1, MCL1, MED26, MED8, MEGF6, MEST, MEX3B, MFAP3, MFHAS1, MGAT4A, MIB1, MLF1, MOB4, MTSS2, MTX2, MXI1, MYB, MYBL1, MYCN, MYO1F, MYT1L, N4BP1, N4BP2L1, NAA15, NAA25, NAA30, NAB1, NAP1L1, NAP1L5, NASP, NAV1, NAV3, NCEH1, NCKAP5L, NCOA3, NEXMIF, NFATC3, NFIA, NHLRC3, NHS, NID1, NIPA1, NKAPD1, NKRF, NLK, NME4, NME6, NRAS, NRBP1, NUP160, NUP50, NUS1, NYNRIN, OAF, OSBP, OSBPL11, OSBPL3, OSMR, OTUD4, PAFAH1B1, PAN2, PAPPA, PARD6B, PAWR, PBX3, PCDH17, PCDH19, PCDH9, PCDHA1, PCDHA10, PCDHA11, PCDHA12, PCDHA13, PCDHA2, PCDHA3, PCDHA4, PCDHA5, PCDHA6, PCDHA7, PCDHA8, PCDHA9, PCDHAC1, PCDHAC2, PCGF5, PDCD10, PDCD6IP, PDE12, PDGFC, PDIK1L, PDK4, PEDS1-UBE2V1, PELI2, PEX5, PGAP2, PGRMC1, PGRMC2, PHACTR2, PHF19, PHF20L1, PHF3, PI15, PID1, PIK3R1, PIM1, PISD, PITPNC1, PKN2, PLA2G15, PLAG1, PLAGL1, PLEKHA1, PLEKHG6, PLEKHH1, PLOD2, PLPP6, PLXNA1, PMP22, PNISR, PNRC1, POGLUT2, POLR3F, PPARGC1B, PPIC, PPM1D, PPP1R13B, PPP1R15B, PPP2R1A, PPP2R5C, PPP4R3B, PPP6C, PRDM2, PRDM4, PRKAB2, PRKCD, PROSER1, PRPF38B, PRR5L, PTAFR, PTCH1, PTEN, PTP4A1, PTPRD, PURA, PXDN, RAB10, RAB11FIP2, RAB15, RAB30, RAB4B, RAB5IF, RAD23B, RAF1, RANBP2, RAP2C, RASGRP1, RASSF5, RBBP6, RBM6, RCN1, RCN2, RDX, REEP3, REEP4, RELN, RESF1, RET, REV3L, RFX6, RFX7, RGS16, RHOBTB1, RHOU, RICTOR, RIMOC1, RIOK3, RLF, RMND5A, RNF111, RNF125, RNF138, RNF144B, RNF19A, RNF217, RNF43, RPS6KA3, RSPO3, RUBCNL, RUNX1T1, RYBP, RYK, SALL1, SALL4, SAMTOR, SCML2, SEH1L, SEMA3A, SEMA3D, SEMA6D, SENP5, SERBP1, SERP1, SESTD1, SETDB1, SH3BGRL2, SH3BP5L, SHOC2, SHROOM2, SIAH1, SIDT1, SIDT2, SIKE1, SINHCAF, SIPA1L2, SLC12A2, SLC16A1, SLC16A14, SLC16A6, SLC16A9, SLC19A2, SLC20A1, SLC20A2, SLC25A16, SLC25A27, SLC25A35, SLC30A3, SLC35D2, SLC35G1, SLC38A2, SLC38A9, SLC4A4, SLC4A7, SLC5A6, SLC7A11, SLC7A2, SLC9A6, SLF2, SMAD1, SMAD5, SMAD7, SMARCAD1, SMARCC1, SMIM3, SMTNL2, SMURF1, SNAP23, SNRK, SNX16, SNX24, SOCS4, SOCS6, SOS2, SPARC, SPEN, SPRED1, SPRYD3, SPTAN1, SPTBN2, SPTY2D1, SRP19, SRPK1, SRPRA, SRSF11, SS18L1, STARD13, STARD8, STK33, STK39, STOX2, STRADB, STRBP, STX3, STXBP3, STYX, SUCO, SWT1, SYDE2, SYNDIG1, SYNJ1, SYNRG, SYPL1, SYPL2, TAF5, TBPL1, TDG, TENM2, TET1, TFAP2A, TFAP2C, TFEB, TFEC, TGFBR1, TGIF2, THBS1, TIAM1, TIMCC, TLK1, TLL1, TMEM169, TMEM183A, TMEM184B, TMEM255A, TMEM65, TMPRSS3, TMTC3, TNFRSF1A, TNPO1, TOB1, TP53INP1, TPM1, TRANK1, TRIB2, TRIM41, TRIM71, TSLIG3A, TSLIG3B, TSPAN5, TSPYL2, TTC13, TTC9, TTLL4, TUBA1A, TUBB2A, TXNDC17, UBE2G1, UBE2J1, UBE2Q1, UBE2V1, UBE4B, UBFD1, UBR3, UBTD2, UBTF, UFM1, UHRF2, ULK1, ULK2, USP14, USP15, USP24, USP25, USP3, USP37, USP38, UTRN, VAMP1, VCF1, VCPKMT, VEGFA, WAPL, WBP11, WDFY1, WEE1, WIPI2, WNK3, WNT3A, WWC1, WWP1, XK, XPO5, XPO7, YBX3, YOD1, YPEL2, YWHAH, ZBTB10, ZBTB34, ZBTB39, ZBTB46, ZBTB5, ZCCHC3, ZDHHC5, ZDHHC6, ZFC3H1, ZFP36L1, ZFYVE26, ZHX1, ZMYM2, ZNF10, ZNF275, ZNF282, ZNF362, ZNF449, ZNF462, ZNF512B, ZNF583, ZNF644, ZSWIM3, ZYX
